Source: Rummagene, which extracts columns of genes from supplementary tables. Genes are given as human symbols even where the study used another organism, and not in the table's order.

Genes (16): AR, BRD3, BRWD1, CA4, CDC20, EIF2D, EIF4EBP1, KIFAP3, NREP, RTN4IP1, SIAH2, SLC49A4, SMYD1, SPARC, UQCR10, VLDLR
Column: ACEL-24-e70225-s001.docx-1-Human_DEG

Genes (28): ANXA4, APOE, ARAP2, C1QC, CASP1, CFLAR, CP, CTNNA1, CTSS, EFEMP1, EHD4, FST, FYB1, GCNT2, HLA-A, LYST, MGST1, NPC2, PJA2, PRNP, PTPRC, RNF145, RSRC1, SERPINB6, SFRP1, SKAP2, SLC44A1, TMEM176A
Column: ACEL-24-e70225-s001.docx-2-Human_DEG

Paper: PMC12610947
